Paper: PMC8566925
Source: Rummagene, which extracts columns of genes from supplementary tables. Genes are given as human symbols even where the study used another organism, and not in the table's order.

Column: fonc-11-670129.nxml--gene
Caption: β-Actin was used as a control for normalization. Primers used in RT-PCR were as **Table 1**  Primer sequences of 17 TFs associated with digestive system tumor prognosisCENPAETS2MYBL2FOXM1ETV4FOXQ1ZNF589NFICYBX2ZBTB47ZNF367CREB3L3HEYLFOXD1TIGD1SNAI1HSF4
Genes (17): CENPA, CREB3L3, ETS2, ETV4, FOXD1, FOXM1, FOXQ1, HEYL, HSF4, MYBL2, NFIC, SNAI1, TIGD1, YBX2, ZBTB47, ZNF367, ZNF589

Column: Table_1.xlsx-colon_cancer-Gene
Caption: CHEA, Encode, Jaspar Motifmap, Transfac, Trusting transcription factor databases. The results are shown in **Supplementary Table 1**  Click here for additional data file
Genes (1657): A4GNT, AADACL3, ABCA3, ABCA7, ABCB9, ABCE1, ABCG1, ABHD11, ABHD16B, ABI3BP, ABTB1, ACAN, ACER1, ACHE, ACLY, ACOT11, ACOT6, ACOT7, ACP1, ACP5, ACSS2, ACTG2, ACTN4, ACTR6, ADA2, ADAM8, ADAMTS13, ADAMTSL2, ADAP1, ADCK1, ADGRA1, ADGRG1, ADGRG3, ADORA2A, ADPRS, ADRB1, ADSL, ADSS1, AEBP1, AFG1L, AGER, AGO1, AGPAT2, AGRP, AGTRAP, AGXT, AHCY, AHCYL2, AHRR, AIFM3, AK1, AKAP14, ALDH1A2, ALG6, ALKBH4, ALPP, AMBP, AMELY, AMER1, AMIGO3, AMT, ANAPC2, ANAPC4, ANKDD1A, ANKRD12, ANKRD20A1, ANKRD23, ANKRD27, ANKRD30A, ANKRD30B, ANKRD46, ANXA8L1, ANXA9, AP1G1, AP1G2, AP1S3, AP3D1, APOBEC1, APOBEC3A, APOBEC3F, APOBR, APOC2, APOL2, AQP12A, AQP12B, AQP3, ARAP2, ARF1, ARFRP1, ARG2, ARHGAP18, ARHGAP27, ARHGAP39, ARHGDIA, ARHGEF12, ARHGEF16, ARHGEF18, ARHGEF39, ARL2BP, ARL6IP4, ARMCX1, ARNT2, ARPC5L, ARPIN, ARRDC1, ASB6, ASCL2, ASCL3, ASIC2, ASIP, ASMTL, ASPSCR1, ATAD2B, ATAD3C, ATF1, ATG101, ATG14, ATG4D, ATOH8, ATP13A2, ATP2B3, ATP2C2, ATP5ME, ATP6AP1, ATP6V0C, ATP6V1C2, ATP6V1F, ATP8B3, ATP8B4, ATXN1L, ATXN3, ATXN7L2, AUH, AURKC, AZU1, B3GNT3, B4GALNT2, BAG5, BAIAP2L1, BAIAP3, BAK1, BANF2, BAZ1B, BBC3, BBX, BCAM, BCAR1, BCL2L12, BCL7B, BCORL1, BCS1L, BEND7, BEST1, BEST3, BICDL2, BICRA, BIRC7, BMP1, BMP8A, BOD1L1, BPIFA1, BPY2, BPY2B, BPY2C, BRAF, BRCC3, BRD2, BRD9, BRF1, BRI3, BRICD5, BRK1, BTBD3, BTBD6, BTBD8, BTF3L4, C1GALT1C1, C1QTNF9, C5AR2, CA11, CA6, CA9, CABLES2, CABP2, CABP7, CACHD1, CACNA1H, CACNB2, CACTIN, CADM1, CALD1, CALHM5, CALML4, CALML6, CALY, CAMK1D, CAMK1G, CAMK2B, CAMK2N1, CAMKK1, CAMKK2, CAPN10, CARD14, CARNS1, CATIP, CBX5, CC2D1A, CCDC106, CCDC110, CCDC144A, CCDC154, CCDC170, CCDC22, CCDC27, CCDC28B, CCDC33, CCDC43, CCDC71, CCDC88B, CCL16, CCL17, CCL25, CCL4, CCL4L1, CCL4L2, CCM2, CCR2, CCT3, CD109, CD160, CD164L2, CD300C, CD300LF, CD37, CD3E, CD3G, CD40, CD79B, CDC25C, CDC34, CDC42, CDC42EP5, CDC42SE2, CDH1, CDH15, CDH2, CDH23, CDK10, CDK3, CDKL3, CDKN1A, CDKN2A, CDRT15L2, CEACAM16, CELA3A, CELA3B, CELF1, CENPM, CENPS-CORT, CEP104, CEP131, CEP164, CEP170B, CEP95, CERS1, CERS3, CETN1, CFAP210, CFAP46, CFB, CGA, CGAS, CHD8, CHID1, CHM, CHMP6, CHP1, CHRNE, CHST6, CIAO3, CIMAP1D, CIMIP2A, CITED2, CLCN6, CLDN18, CLDN3, CLDN9, CLDND2, CLEC18A, CLEC18B, CLEC18C, CLEC3B, CLEC4C, CLIC3, CLIP2, CLN3, CLPB, CLUL1, CMIP, CNFN, CNOT1, COA7, COBL, COL18A1, COL20A1, COL26A1, COL6A2, COL9A1, COLEC12, COMMD7, COP1, CORO2B, CORO7, CORO7-PAM16, CORT, COX19, COX4I2, COX5A, CPZ, CRACR2B, CRB3, CRCT1, CREB3L1, CREB3L3, CREBRF, CRELD2, CREM, CRHR2, CROCC, CRYAA, CRYGC, CSF2RA, CSNK1D, CST2, CST5, CSTB, CSTF1, CSTL1, CTCF, CTRB1, CTRB2, CTRL, CUL5, CUL7, CUZD1, CXADR, CYBA, CYP11B2, CYP1A2, CYP21A2, CYP26A1, CYP2A13, CYP2A7, CYP2D6, CYP4F12, CYP4F3, D2HGDH, DAAM2, DAB2IP, DAG1, DALRD3, DAND5, DAOA, DAZAP2, DBH, DBNDD1, DBNDD2, DBP, DCAF15, DDAH2, DDRGK1, DDX19A, DDX19B, DDX39B, DDX54, DEFB119, DGKD, DGKI, DGKZ, DHPS, DHX16, DHX34, DKK4, DLAT, DLGAP4, DMD, DNAAF19, DNAJB11, DNAJC4, DNASE1L2, DNASE2B, DNMT3A, DNTT, DOHH, DOK4, DOLPP1, DPF1, DPH3, DPH7, DPPA2, DPPA5, DPRX, DPYSL4, DRAP1, DSTN, DUS4L, DUSP1, ECHDC3, ECI2, EEF2, EEF2K, EEIG1, EFNA3, EFR3B, EGFLAM, EGLN2, EHMT2, EIF2AK1, EIF2AK2, EIF3C, EIF3L, EIF4EBP3, EIPR1, ELF3, EMC10, EMP1, ENPP7, EPB41, EPCAM, EPS15L1, EPS8L1, EPS8L2, ERBB3, ERCC2, ERG, ERICH1, ERICH4, ERV3-1, ERVFRD-1, ETFBKMT, ETHE1, EVPL, EVPLL, EVX1, EXD3, EXOC7, EXOG, EXOSC10, EXOSC4, EXOSC8, EYA1, F7, FABP6, FAM178B, FAM180B, FAM186A, FAM209A, FAM217B, FAM25C, FAM25G, FAM3B, FAM53A, FAM53B, FAM90A1, FBLIM1, FBXL13, FBXL20, FBXL6, FBXO17, FBXO24, FBXO9, FBXW8, FCGBP, FCSK, FERD3L, FERMT1, FFAR1, FFAR3, FGA, FGF1, FGF21, FGF3, FGF9, FGFRL1, FGR, FIGNL1, FITM1, FLII, FLNA, FLNB, FLOT1, FLT3LG, FN1, FNDC8, FNIP1, FOLR1, FOS, FOSL2, FOXB1, FOXD3, FOXJ1, FOXN4, FOXP2, FPR2, FRY, FSCN2, FSD1, FUT1, FUT2, FUT3, FXYD7, FZD9, FZR1, GABRR1, GAD1, GAL3ST1, GALE, GALNT8, GALNTL6, GALR3, GARIN1A, GARIN5A, GAS7, GATA2, GATD1, GBA1, GCGR, GCH1, GCNT1, GCNT2, GDF1, GFRA1, GGA3, GGACT, GGT1, GGT6, GHDC, GIGYF1, GIGYF2, GINS2, GIPC3, GJB3, GLI2, GLT6D1, GLYCTK, GMDS, GML, GMPS, GNA15, GNAT1, GNB1, GNG13, GNL1, GOLGA7B, GOLPH3L, GOT1L1, GPATCH2L, GPATCH3, GPHRB, GPIHBP1, GPLD1, GPR119, GPR153, GPR176, GPR3, GPR35, GPRC5A, GPS1, GPSM1, GRAMD1A, GRB7, GRK1, GRM5, GSDMB, GSDMD, GSE1, GTF2H4, GTPBP6, GUCA2B, GUK1, GZMM, H1-8, H3-5, HABP2, HAGHL, HAP1, HAS3, HAUS1, HBEGF, HBQ1, HCFC1R1, HCN2, HDHD3, HDHD5, HEBP2, HELZ2, HEPH, HERC2, HES5, HFE, HGSNAT, HHAT, HIF1A, HIPK1, HIPK4, HLA-DOB, HLA-E, HMCN1, HMGCLL1, HMGN2, HMOX1, HMOX2, HNF1A, HNF4A, HNRNPL, HOXA11, HOXC4, HOXC6, HOXD9, HR, HRH2, HS3ST4, HSP90B1, HSPA13, HSPG2, HTR1F, HTR3E, HTRA2, HYAL2, HYPK, IBSP, ICOSLG, ID2, IDNK, IER2, IER5, IER5L, IFIT1, IFNLR1, IFRD2, IFT57, IFT88, IGF1, IGF2BP3, IGFALS, IGFBP2, IGFBPL1, IGLL1, IGLL5, IGSF21, IKBKE, IKBKG, IKZF2, IL12RB1, IL16, IL17C, IL17RE, IL1R2, IL25, IL3, IL31, IL34, IL38, IL3RA, IL4, IL6R, IMPG1, INHBA, INHBE, INKA2, INSL3, INSR, INTS1, INTS11, IPO5, IQCK, IQGAP3, IRF9, ISCA1, ISL1, ISM2, ITGAL, IZUMO4, JAK1, JAK3, JMJD7, JPT1, KAT2A, KATNA1, KBTBD2, KCNA2, KCNAB2, KCNE1, KCNE4, KCNJ11, KCNJ13, KCNK16, KCNK6, KCNK7, KCNN3, KCNQ1, KCNQ5, KDM4C, KLC2, KLF1, KLF12, KLHL18, KLHL30, KLHL41, KLHL7, KLKB1, KNDC1, KNG1, KRABD5, KRT15, KRT16, KRT17, KRT78, KRT8, KRTAP10-10, KRTAP10-2, KRTAP5-1, KRTAP5-3, KRTAP5-8, KRTAP9-9, L2HGDH, LAMA5, LAMB3, LAT2, LAX1, LCN10, LCN12, LCNL1, LDLRAD4, LEF1, LENG1, LGALS12, LGALS13, LGALS14, LGALS4, LIG4, LILRA2, LILRA4, LIM2, LIN7B, LINGO3, LMAN2, LMNTD2, LMO3, LMO4, LMTK1, LMTK2, LNX1, LNX2, LONRF1, LOX, LPAR2, LPAR6, LPCAT1, LPIN1, LRCH1, LRP5, LRP8, LRR1, LRRC19, LRRC25, LRRC26, LRRC43, LRRC47, LRRC55, LRRC8E, LRRFIP1, LRTM1, LSM2, LSM7, LSP1, LSR, LTB4R, LTBP4, LTF, LTK, LUC7L3, LXN, LY6D, LY6E, LY6G6C, LY96, LYSMD4, LZTS3, MAFK, MAK, MAL2, MAMDC2, MAMDC4, MAMSTR, MAP1LC3A, MAP2K1, MAP4K2, MAPK13, MAPK14, MAPK15, MAPK9, MAPKAP1, MAPT, MARVELD3, MAS1, MASP2, MBNL2, MCC, MCL1, MCM5, MCM8, MCRIP1, MDM4, MED25, MED4, MEN1, METAP1D, MFNG, MFSD6L, MGAT4A, MGAT4B, MGRN1, MGST1, MIEF2, MILR1, MIOX, MISP, MMEL1, MMS19, MOB3A, MOCOS, MOGAT3, MOSPD2, MPDU1, MPG, MPHOSPH9, MPP3, MPST, MRM1, MRPL12, MRPL14, MRPL33, MRPL37, MRPL47, MRPL53, MRPS10, MRPS21, MRPS34, MRTFB, MSANTD3-TMEFF1, MSC, MSGN1, MSH2, MSLN, MT3, MT4, MTA1, MTA3, MTCH2, MTERF4, MTIF3, MTNR1A, MUC4, MUC6, MX1, MX2, MYCL, MYH2, MYL11, MYL5, MYL6B, MYLIP, MYLK3, MYO10, MYO1C, MYO1F, MYO5B, MYO7A, MYO7B, MYOM3, MYRF, NAA10, NAA16, NAALADL2, NADK, NANOS1, NANOS2, NANOS3, NANS, NAPSA, NAXE, NBEA, NBPF14, NCALD, NCAN, NCAPG2, NCDN, NCEH1, NCKAP1L, NDE1, NDP, NDUFA11, NDUFA6, NDUFS8, NECTIN2, NEDD4, NEK6, NEU1, NFAM1, NFATC2, NFE2, NFKBID, NHERF4, NINJ1, NIPA2, NIPAL2, NIPAL3, NKD2, NLRC4, NLRP10, NLRP12, NLRP2, NLRP7, NLRP9, NMBR, NME2, NMNAT2, NNAT, NOC4L, NODAL, NOL3, NOLC1, NOS3, NOX3, NOX5, NOXA1, NOXO1, NPDC1, NPLOC4, NPM2, NPW, NR1D1, NR2E3, NR2F6, NRIP3, NRROS, NRXN3, NSD2, NSUN5, NTSR1, NUDC, NUDT1, NUDT14, NUDT17, NUDT18, NUDT7, NUP210, NUPR1, NVL, NWD1, NXNL1, NXPH4, OASL, OBP2B, OCEL1, OCM, OGA, OLAH, OR13C8, OR2A14, OR2C1, OR4X1, OR5T3, OR8H1, OSGIN1, OSR2, OTOF, OTOP3, OTOS, OTUB1, OTX1, OVCA2, OXT, P2RY12, PABIR2, PABPN1L, PACSIN2, PADI1, PAGE4, PAIP1, PAK6, PALM2AKAP2, PALS1, PAMR1, PANK4, PARD6B, PARP10, PARP9, PARPBP, PARVB, PCCB, PCDH11X, PCOLCE, PCP2, PCSK6, PCYT2, PDC, PDCD1LG2, PDCD7, PDCL3, PDE6B, PDE6C, PDE6G, PDE7A, PDLIM2, PDZRN4, PEBP1, PELI2, PER2, PEX10, PEX11B, PFKP, PGA3, PGA5, PGGHG, PGLYRP2, PGM3, PGPEP1, PHACTR3, PHEX, PHF2, PHKG1, PHLPP1, PHPT1, PHTF2, PI16, PI4K2B, PI4KA, PIAS2, PIAS4, PICK1, PIGS, PIGX, PIK3IP1, PIK3R5, PILRA, PIM3, PIP, PIP4K2C, PITPNA, PITRM1, PITX2, PIWIL1, PKLR, PKN1, PKNOX1, PLA2G10, PLA2G15, PLA2G2F, PLA2G3, PLA2G4B, PLA2G7, PLAAT2, PLAAT4, PLAC8, PLCD1, PLEC, PLEKHD1, PLEKHG6, PLG, PLPBP, PLS1, PLS3, PLVAP, PLXNB1, PLXNB3, PNKD, PNMA3, PNMA8A, PNOC, PNPLA2, PNPLA3, PNPLA4, PNPLA5, PNRC1, POC5, PODNL1, POFUT1, POLD3, POLR1D, POLRMT, POU2F3, POU3F3, PPEF1, PPFIA1, PPL, PPOX, PPP1R13B, PPP2R2C, PPP2R3A, PPP2R5C, PPP3CB, PPP4R2, PRAM1, PRAMEF20, PRAP1, PRDM1, PRDM10, PRDX2, PRKAG2, PRKAR1B, PRKCA, PRKCZ, PRKD2, PRM1, PRODH2, PRPS1L1, PRR15L, PRR19, PRR5L, PRRC2A, PRRG4, PRRX2, PRSS57, PRSS58, PRTN3, PSMB2, PSMD1, PSMD5, PSME1, PTAFR, PTCHD1, PTGER1, PTGES, PTGR3, PTH1R, PTK2B, PTK6, PTP4A2, PTP4A3, PTPMT1, PTPN1, PTPN20, PTPN6, PTPRA, PTPRH, PTPRU, PUM2, PURA, PUS1, PXN, PXYLP1, PYGB, QRICH2, QTMAN, R3HDML, RAB27A, RAB3IP, RAB40B, RAB4A, RABGGTA, RAC1, RAC2, RAD51, RAD51D, RADIL, RAI1, RALGDS, RAMP1, RANBP6, RAP1GAP2, RAPGEF4, RARG, RASD2, RASGEF1A, RASGRP1, RASSF2, RAX2, RBM15B, RBM39, RBM42, RBM47, RBP5, RCVRN, RDH13, RENBP, REXO2, RFLNB, RGS11, RGS4, RGS6, RHBDL2, RHOD, RHOH, RHOT2, RHOV, RIGI, RIMBP3B, RINL, RIPOR1, RIPOR2, RNASEL, RNF151, RNF166, RNF181, RNF183, RNF186, RNF19A, RNF208, RNF39, RNH1, ROPN1B, ROR1, RORC, RPL7L1, RPS2, RPS6KB2, RRAS2, RSPH10B2, RTEL1, RUFY4, RUNDC3A, RUNX1T1, RYK, S100A6, S100A7A, SAC3D1, SACK1C, SACK1D, SACM1L, SALL2, SAMD12, SAP25, SAR1B, SARDH, SBF2, SCAMP1, SCFD2, SCGB1D4, SCIMP, SCML1, SCN2B, SCN4A, SCN7A, SCNN1A, SCNN1G, SCO2, SDC1, SDCBP2, SDHC, SEC14L1, SECTM1, SEMA3B, SEMA5B, SERF2, SERPINA1, SERPINB10, SERPINC1, SERPINF1, SET, SF3B6, SFTPA1, SFTPA2, SFTPC, SGCA, SGPP1, SGSH, SH2D4B, SH2D6, SH3BP2, SH3RF1, SH3YL1, SHARPIN, SHISA3, SHISA5, SHOX2, SHPK, SHROOM2, SIGLEC10, SIGLEC11, SIGLEC8, SIGLEC9, SIN3A, SIPA1, SIRT6, SKIDA1, SLC10A2, SLC12A7, SLC12A8, SLC13A5, SLC16A3, SLC18B1, SLC1A6, SLC22A1, SLC22A12, SLC24A2, SLC25A22, SLC25A26, SLC25A30, SLC25A34, SLC25A41, SLC26A6, SLC27A2, SLC28A1, SLC28A3, SLC29A4, SLC2A4, SLC2A5, SLC31A1, SLC34A3, SLC35A2, SLC35C1, SLC41A2, SLC41A3, SLC44A2, SLC44A4, SLC45A4, SLC46A2, SLC47A2, SLC49A3, SLC51B, SLC52A1, SLC5A1, SLC61A1, SLC6A6, SLC7A10, SLC7A13, SLC8A2, SLC9A3, SLCO2B1, SLX4, SMAD3, SMARCD3, SMC5, SMIM24, SMPDL3B, SMTN, SMTNL1, SNAP91, SNRNP70, SNU13, SNX10, SNX13, SNX6, SOHLH1, SORBS3, SOST, SPACA3, SPATA2L, SPATC1, SPCS2, SPDYE2, SPDYE2B, SPDYE5, SPEN, SPESP1, SPIB, SPINT2, SPNS3, SPON2, SPRR1A, SPRY4, SPRYD4, SPSB1, SRMS, SRRM5, SSH3, SSTR5, STAB1, STAG3, STAP2, STAT4, STPG1, STRA6, STRBP, STRN4, STUB1, STYX, SUGP2, SULT2B1, SUN1, SUN5, SUPT5H, SURF1, SUSD3, SUV39H1, SWSAP1, SYCP2, SYNGR2, SYNGR3, SYT10, SYT7, SYT8, TAB1, TACC1, TACC3, TACR1, TAF11, TAF1C, TAF5L, TAFA5, TARS2, TBX4, TCAP, TCEA2, TCEANC2, TCF15, TCF19, TCF25, TCF7L2, TECR, TECTA, TEF, TEKT2, TENM1, TESC, TESMIN, TET2, TEX11, TEX19, TEX2, TEX26, TFAP2C, TFCP2L1, TGFB3, TGFBI, TGFBR3, TGM2, THBS1, THEMIS2, THTPA, TICAM1, TIMM10B, TINAG, TINAGL1, TIPE2, TKT, TKTL1, TLE3, TLE5, TLE6, TLR2, TLX1, TM4SF5, TM6SF1, TM7SF2, TMC7, TMCC1, TMEM11, TMEM116, TMEM121B, TMEM132D, TMEM147, TMEM150A, TMEM184A, TMEM205, TMEM216, TMEM223, TMEM233, TMEM236, TMEM242, TMEM25, TMEM59, TMEM59L, TMEM80, TMEM81, TMEM82, TMEM86B, TMEM91, TMEM92, TMIGD2, TMOD3, TMPRSS2, TMPRSS4, TMSB4X, TNF, TNFAIP8L2-SCNM1, TNFRSF14, TNFRSF17, TNFRSF1B, TNFRSF25, TNFRSF4, TNFRSF6B, TNFRSF8, TNFSF12-TNFSF13, TNFSF13, TNMD, TNXB, TOX3, TP53, TP73, TPPP, TPSAB1, TPSD1, TPSG1, TPTE2, TRAM2, TRAPPC2L, TRAPPC5, TREH, TRIM26, TRIM29, TRIM37, TRIM40, TRIM72, TRIOBP, TRIP11, TRIT1, TROAP, TRPM5, TRPS1, TRPT1, TRPV1, TRPV2, TSC22D3, TSGA10IP, TSPAN10, TSPAN8, TSPAN9, TSR2, TSSK2, TTC14, TTC22, TTC24, TTC39B, TTC5, TTLL10, TTYH2, TTYH3, TUB, TUBA4A, TUBGCP2, TUBGCP5, TUBGCP6, TULP1, TUSC2, TVP23A, TXNDC12, TXNDC17, TXNDC5, TXNRD1, TXNRD3, TYK2, UBA1, UBA52, UBE2F, UBE2H, UBL4B, UBTD1, UBXN10, UCK1, UCKL1, UFSP2, UGDH, ULK1, UNC93B1, UNKL, UQCRHL, URGCP-MRPS24, UROC1, USP18, USP19, USP28, USP30, USP33, USP34, USP36, UTP25, UTRN, UTS2, VARS1, VARS2, VDR, VEGFB, VEPH1, VIL1, VIT, VNN1, VPREB1, VPS13C, VPS37C, WAC, WBP2, WDR24, WDR5, WDR90, WDR93, WFDC3, WIPI2, WNT3A, WNT8A, WSCD1, WWP2, XKR3, XKR8, XPC, YIF1B, YIPF2, YJU2, YME1L1, YTHDF2, ZACN, ZAP70, ZBTB37, ZBTB7C, ZC3H14, ZC3H6, ZCCHC18, ZDHHC1, ZFAND1, ZFHX2, ZFP36, ZFP57, ZFTRAF1, ZFX, ZFYVE1, ZFYVE28, ZG16, ZGLP1, ZMYND10, ZNF106, ZNF138, ZNF157, ZNF182, ZNF185, ZNF205, ZNF253, ZNF276, ZNF3, ZNF324, ZNF331, ZNF367, ZNF383, ZNF385B, ZNF479, ZNF480, ZNF483, ZNF490, ZNF491, ZNF501, ZNF554, ZNF562, ZNF584, ZNF587, ZNF615, ZNF626, ZNF679, ZNF688, ZNF709, ZNF768, ZNF784, ZNF839, ZNF91, ZSCAN10, ZSCAN2, ZSCAN30

Column: Table_1.xlsx-pancreatic_cancer-Gene
Caption: CHEA, Encode, Jaspar Motifmap, Transfac, Trusting transcription factor databases. The results are shown in **Supplementary Table 1**  Click here for additional data file
Genes (233): AMDHD2, ANGPTL1, ANKRD28, AP1G2, ARFGEF1, ARHGEF17, ARHGEF2, ARL4C, ASB7, ASPA, ATOH1, ATP1B4, ATP2A2, ATXN7L2, BCL11A, BCL11B, BDH1, BRIP1, BRMS1L, BUB3, C1QTNF3, C1QTNF6, CACNA1D, CAPN3, CASK, CCDC117, CD2BP2, CDH1, CHD1, CILK1, CIMAP1C, CITED2, CLDN8, CLIP2, CLN5, CNBP, CPNE1, CREB5, CRH, CSNK1G3, CSRNP3, CYP26A1, CYP26B1, DMD, DNAJB12, DNAJC5B, DOCK1, DOCK3, DPYSL2, DTNA, DUSP1, EFEMP1, EFNA5, EGR2, EIF4EBP2, ELAVL2, ELF1, EMX2, ENPEP, ERRFI1, ESM1, ETV5, EZH1, FAM81B, FCHSD2, FEZF2, FGF9, FOXB1, FOXD3, FOXP2, FST, FSTL1, GOLGA1, GPX1, GRB7, GRIK2, GRIK3, GTF2A1, HESX1, HHEX, HHIP, HMCN1, HOXA10, HOXA11, HOXB4, HOXB8, HOXC4, HOXC6, HR, HSD11B1, HTR1B, IBSP, IMPDH2, ING3, INHBA, IP6K2, IRS4, ISG20, ITGB3BP, KCNIP4, KCNQ5, KCTD12, KLF12, KRTAP17-1, KRTAP5-5, LAG3, LAMC1, LCP2, LGI1, LHX9, LINS1, LMO4, MAPK10, MAPK3, MCC, MORC1, MRPS18B, MSL3, MSMB, MST1, MYL1, NCAM1, NCDN, NEDD4, NEO1, NEUROD4, NFIB, NIN, NIPBL, NLGN3, NPM3, NRP1, NSD3, NTF3, NTN1, OMD, OPA3, OTP, OTX1, OTX2, PCDH7, PDZRN4, PFDN6, PHEX, PHF21A, PHF8, PIK3C2A, PIM1, PITX2, PMCH, POU2AF1, POU3F4, PPM1D, PPP1CB, PPP1R10, PPP2R2B, PPP2R3A, PRDM1, PRKAG1, PROX1, PRRC2C, PTGR3, PURA, RAB9A, RABL6, RAD21, RASSF2, RBFOX1, RFTN2, RNF17, RPS6KB1, RREB1, RSPO2, RTL9, RUNX1T1, SALL3, SATB2, SBF2, SCG3, SCN4B, SECISBP2, SEMA6D, SERTAD4, SHANK2, SLC10A7, SLC12A5, SLC16A6, SLC38A2, SLC39A8, SLC6A14, SLIT3, SLITRK6, SLU7, SMAD1, SNCAIP, SOX14, SOX2, SSBP3, STAG2, SUMO1, SUMO4, TACSTD2, TAF10, TAF5L, TAF8, TBX4, TIMM8A, TLK1, TMCC1, TMEM147, TMEM187, TMEM229B, TMEM47, TOB1, TOGARAM2, TRERF1, TRIM8, TSHZ2, TSPYL2, TUG1, TWIST1, UBE2H, VAX1, VCPKMT, VEGFA, VIT, WBP2NL, WDR46, WNT2, WNT3A, ZBTB18, ZBTB37, ZFYVE1
